Paper: PMC5378387
Gene lists read by software from the paper's tables and supplementary files (Rummagene). Names were converted to human gene symbols, whatever the organism studied; row order is not kept.

Column: v1.xml-Table_1-Symbol
Genes (24): ANAPC10, ANLN, BUB1, CCNA2, CDC6, CENPE, CENPF, CUL5, DBF4, KIF11, KIF15, KNTC1, MAD2L1, MPHOSPH9, MRE11, NDC80, NEK2, POLA1, RAD51, RAD54B, SPO11, TIPIN, TTK, XRCC2
